Paper: PMC5008642
Gene lists read by software from the paper's tables and supplementary files (Rummagene). Names were converted to human gene symbols, whatever the organism studied; row order is not kept.

Column: pone.0161893.s003.docx-0-Gene
Caption: primers were designed using Primer3 (http://bioinfo.ut.ee/primer3-0.4.0/); the sequences of these oligonucleotides are listed in **S1 Table**  Primers used to amplify the exons of the USH genes.(DOCX)  Click here for additional data file
Genes (10): WHRN CDH23 CLRN1 USH1G CIB2 PCDH15 USH1C MYO7A USH2A ADGRV1
